Paper: PMC6040777
Source: Rummagene, which extracts columns of genes from supplementary tables. Genes are given as human symbols even where the study used another organism, and not in the table's order.

Column: pcbi.1006290.s008.txt--gene
Caption: List of ZF genes with p9 and p11 missense mutations.For each gene, the number of missense mutations at p9 or p11 in each cancer type is given. Also shown is whether the gene has a KRAB domain, and the number of ZF domains in the gene that were considered in this study.(TXT)  Click here for additional data file
Genes (423): BCL11B BCL6 CTCF EGR1 EGR2 EGR3 GLI4 GZF1 HIC1 HIC2 HIVEP2 IKZF3 IKZF4 KAT7 KLF14 KLF4 KLF8 MECOM MYNN MZF1 OVOL1 OVOL3 PEG3 PLAGL1 PRDM1 PRDM14 PRDM5 RBAK REST RREB1 SALL1 SALL3 SALL4 SNAI1 TSHZ2 USP22 ZBTB1 ZBTB11 ZBTB16 ZBTB17 ZBTB24 ZBTB34 ZBTB35 ZBTB41 ZBTB48 ZBTB49 ZBTB7B ZBTB7C ZEB1 ZFAT ZFHX3 ZFHX4 ZFP1 ZFP14 ZFP2 ZFP28 ZFP3 ZFP30 ZFP37 ZFP41 ZFP62 ZFP64 ZFP69 ZFP69B ZFP82 ZFP90 ZFP92 ZIK1 ZIM3 ZKSCAN1 ZKSCAN2 ZKSCAN4 ZKSCAN5 ZKSCAN7 ZKSCAN8 ZNF10 ZNF100 ZNF101 ZNF107 ZNF112 ZNF114 ZNF117 ZNF12 ZNF121 ZNF124 ZNF132 ZNF134 ZNF135 ZNF136 ZNF14 ZNF140 ZNF142 ZNF146 ZNF148 ZNF154 ZNF157 ZNF160 ZNF165 ZNF17 ZNF174 ZNF175 ZNF18 ZNF180 ZNF181 ZNF182 ZNF184 ZNF189 ZNF19 ZNF195 ZNF197 ZNF20 ZNF205 ZNF208 ZNF211 ZNF212 ZNF213 ZNF214 ZNF219 ZNF22 ZNF222 ZNF223 ZNF224 ZNF225 ZNF226 ZNF23 ZNF230 ZNF232 ZNF233 ZNF234 ZNF235 ZNF236 ZNF239 ZNF24 ZNF248 ZNF251 ZNF253 ZNF254 ZNF256 ZNF257 ZNF260 ZNF263 ZNF266 ZNF267 ZNF268 ZNF273 ZNF275 ZNF276 ZNF28 ZNF280D ZNF281 ZNF283 ZNF284 ZNF285 ZNF286A ZNF287 ZNF296 ZNF3 ZNF30 ZNF300 ZNF304 ZNF317 ZNF32 ZNF320 ZNF324B ZNF329 ZNF331 ZNF333 ZNF334 ZNF33A ZNF33B ZNF34 ZNF347 ZNF35 ZNF354A ZNF354B ZNF354C ZNF358 ZNF362 ZNF366 ZNF367 ZNF37A ZNF382 ZNF383 ZNF384 ZNF391 ZNF394 ZNF396 ZNF397 ZNF398 ZNF404 ZNF41 ZNF416 ZNF417 ZNF418 ZNF420 ZNF423 ZNF425 ZNF426 ZNF429 ZNF430 ZNF431 ZNF432 ZNF433 ZNF436 ZNF439 ZNF44 ZNF440 ZNF441 ZNF442 ZNF443 ZNF445 ZNF449 ZNF454 ZNF460 ZNF461 ZNF468 ZNF470 ZNF471 ZNF473 ZNF480 ZNF483 ZNF484 ZNF485 ZNF486 ZNF490 ZNF491 ZNF492 ZNF493 ZNF497 ZNF500 ZNF502 ZNF510 ZNF513 ZNF514 ZNF516 ZNF519 ZNF527 ZNF529 ZNF530 ZNF534 ZNF536 ZNF540 ZNF543 ZNF544 ZNF546 ZNF547 ZNF548 ZNF549 ZNF550 ZNF551 ZNF552 ZNF554 ZNF555 ZNF556 ZNF557 ZNF558 ZNF559-ZNF177 ZNF560 ZNF562 ZNF563 ZNF564 ZNF566 ZNF567 ZNF568 ZNF569 ZNF57 ZNF570 ZNF571 ZNF572 ZNF573 ZNF574 ZNF576 ZNF577 ZNF578 ZNF582 ZNF583 ZNF584 ZNF585A ZNF585B ZNF586 ZNF589 ZNF592 ZNF594 ZNF596 ZNF597 ZNF600 ZNF605 ZNF606 ZNF607 ZNF610 ZNF611 ZNF613 ZNF614 ZNF615 ZNF616 ZNF619 ZNF623 ZNF624 ZNF625 ZNF626 ZNF627 ZNF628 ZNF629 ZNF630 ZNF639 ZNF646 ZNF648 ZNF649 ZNF652 ZNF655 ZNF660 ZNF662 ZNF664 ZNF665 ZNF667 ZNF668 ZNF669 ZNF670 ZNF672 ZNF674 ZNF675 ZNF676 ZNF677 ZNF678 ZNF679 ZNF680 ZNF681 ZNF682 ZNF684 ZNF69 ZNF697 ZNF699 ZNF7 ZNF70 ZNF701 ZNF705A ZNF705D ZNF708 ZNF709 ZNF71 ZNF711 ZNF713 ZNF716 ZNF721 ZNF726 ZNF728 ZNF729 ZNF730 ZNF732 ZNF736 ZNF737 ZNF74 ZNF746 ZNF749 ZNF75D ZNF764 ZNF765 ZNF766 ZNF768 ZNF77 ZNF772 ZNF773 ZNF774 ZNF775 ZNF776 ZNF777 ZNF778 ZNF780A ZNF780B ZNF782 ZNF784 ZNF785 ZNF786 ZNF789 ZNF79 ZNF790 ZNF791 ZNF792 ZNF799 ZNF80 ZNF808 ZNF81 ZNF813 ZNF814 ZNF816 ZNF823 ZNF827 ZNF829 ZNF83 ZNF831 ZNF835 ZNF836 ZNF84 ZNF841 ZNF844 ZNF845 ZNF846 ZNF85 ZNF850 ZNF853 ZNF860 ZNF875 ZNF878 ZNF879 ZNF880 ZNF90 ZNF91 ZNF92 ZNF93 ZNF98 ZNF99 ZSCAN12 ZSCAN2 ZSCAN20 ZSCAN22 ZSCAN23 ZSCAN25 ZSCAN29 ZSCAN30 ZSCAN31 ZSCAN32 ZSCAN9 ZXDA
